Paper: PMC3418188
Source: Rummagene, which extracts columns of genes from supplementary tables. Genes are given as human symbols even where the study used another organism, and not in the table's order.

Column: 1742-2094-9-80.nxml--Gene_name
Caption: relevant proteins, myelin-related proteins and others. A representative two-dimensional gel is shown in Figure **3**  List of identified proteins from immunoadsorption column elutes pooled from five patients with multiple sclerosis after the first immunoadsorption therapySERPINA1APOA1APOA4CD5LCSTF2TCLUC1RCF1CFHCFHR2C4AFGAFGBFGGGSNHRGHAP1KNG1TTRIGHA1IGLC1IGHMIGCKITIPMACFMOBKL2AMBPMDH1PLGALBAPCSSUMO1TMTC1BNC2ZNF706MRPL13
Genes (30): ALB APCS APOA1 APOA4 BNC2 C1R C4A CD5L CFH CFHR2 CLU CSTF2T FGA FGB FGG GSN HAP1 HRG KNG1 MACF1 MBP MDH1 MOB3A MRPL13 PLG SERPINA1 SUMO1 TMTC1 TTR ZNF706
